Paper: PMC10874909
Gene lists read by software from the paper's tables and supplementary files (Rummagene). Names were converted to human gene symbols, whatever the organism studied; row order is not kept.

Column: 432_2023_Article_5560.nxml-Table_1-Before_treatment
Genes (25): AMOT, ASZ1, CAPN7, CBLL2, CHGB, CUL1, DPF2, DYSF, FHOD1, GABRG3, H2AC13, HLA-DRA, HSPA14, KIAA0825, KIF25, KIF2A, MAP4K1, MRPL40, MTCL1, NSRP1, P4HTM, PLEKHA6, POTEG, SP1, VIRMA

Column: 432_2023_Article_5560.nxml-Table_1-Unnamed_5
Genes (28): AMOT, ASZ1, BCL2L10, CBLL2, CUL1, CUL9, DPF2, FBXO41, FOXG1, H2AC13, HLA-DRA, HSPA14, KIF25, KIF2A, MAP4K1, MRPL40, NSRP1, OTOG, P4HTM, PHF8, POTEG, PRB2, RILPL1, RNF225, RUNX1, TCHH, TRPV1, VIRMA

Column: 432_2023_Article_5560.nxml-Table_2-Before_treatment
Genes (19): CCND1, CCND2, CCND3, CDK4, CDK6, CDKN2A, CDKN2B, CDKN2C, CYP3A4, E2F1, E2F2, E2F3, E2F4, E2F5, E2F7, E2F8, FANCD2, RB1, VHL

Column: 432_2023_Article_5560.nxml-Table_2-Unnamed_6
Genes (29): B4GALT3, CCND1, CCND2, CCND3, CDK4, CDK6, CDKN2A, CDKN2B, CDKN2C, E2F1, E2F2, E2F3, E2F4, E2F5, E2F7, E2F8, FCGR1A, FCGR2A, GSTP1, IKBKE, KDM5C, MAPK14, NOTCH2, RB1, SDHC, SMAD3, SMC1A, VEGFB, WNK3
